Paper: PMC8900370
Source: Rummagene, which extracts columns of genes from supplementary tables. Genes are given as human symbols even where the study used another organism, and not in the table's order.

Column: 12864_2022_8401_MOESM10_ESM.docx-0-Gene
Caption: normalize the expression levels by the 2-ΔΔCt method. For qPCR of target genes (Table S**9**)  Additional file 10: Table S9. Sequences of primer used for RT-qPCR
Genes (6): UCP1, FASN, FABP4, TBP, MT-ATP6, MT-CO1
